Paper: PMC11263344
Source: Rummagene, which extracts columns of genes from supplementary tables. Genes are given as human symbols even where the study used another organism, and not in the table's order.

Column: 41420_2024_2091_MOESM1_ESM.xlsx-Table_S8-Table_S8_Differentially_expressed_genes_in_LINC00960_high_vs_LINC00960_low_TNBC_1_5FC_Adj_pval_0_05
Genes (2305): AAK1, ABCA9, ABCC10, ABI2, ABI3BP, ABITRAM, ABL1, ABLIM1, ACACB, ACADM, ACADVL, ACIN1, ACTA2, ACTG1, ACTG2, ACTN1, ACTR3C, ACVR1B, ACYP1, ADAMTS1, ADAR, ADARB1, ADAT1, ADCY6, ADD1, ADGRA3, ADGRG1, ADGRL2, ADNP, AEBP2, AFAP1, AFDN, AFF3, AFF4, AGAP1, AGAP9, AGBL5, AGO1, AGO2, AHCYL1, AHI1, AHNAK, AIF1L, AK3, AK5, AK9, AKAP1, AKAP13, AKAP9, AKT2, ALAD, ALDH9A1, ALG11, ALMS1, ALS2, AMOT, AMOTL1, AMOTL2, AMY2B, ANK2, ANK3, ANKHD1, ANKIB1, ANKMY1, ANKRD11, ANKRD17, ANKRD26, ANKRD30A, ANKRD36, ANKRD36B, ANKRD36C, ANKRD40, ANKRD50, ANKRD52, ANKS1A, ANKS1B, ANO1, ANO10, ANP32A, ANP32B, ANPEP, ANTXR1, ANXA11, ANXA3, ANXA8L1, AOPEP, AP1S1, AP2B1, AP3M1, AP3M2, APBB2, APCDD1, APEX1, APOD, APOO, APP, APPL2, AQP1, ARFGEF3, ARHGAP1, ARHGAP21, ARHGAP32, ARHGAP35, ARHGDIA, ARHGEF11, ARHGEF17, ARHGEF2, ARHGEF7, ARHGEF9, ARID1A, ARID1B, ARID2, ARID5B, ARL17B, ARL8A, ARMC2, ARMC9, ARMCX1, ARMCX2, ARNT, ARNT2, ARPP19, ARSD, ART3, ASAP2, ASCC1, ASH1L, ASH2L, ASXL2, ATF3, ATF7, ATF7IP, ATG16L2, ATL2, ATN1, ATP11A, ATP1B1, ATP2A2, ATP2B4, ATP5MC2, ATP5PB, ATP6V0A1, ATP6V0C, ATP6V1B1, ATP9A, ATRX, ATXN10, ATXN2, ATXN2L, ATXN3, ATXN7, ATXN7L1, AUTS2, AZGP1, AZI2, B4GALT1, B4GALT5, BABAM2, BAG3, BAIAP2, BANF1, BARX2, BASP1, BAZ1B, BAZ2A, BAZ2B, BBS2, BBX, BCAM, BCL11A, BCL2, BCL6, BCL9, BCL9L, BCLAF1, BCLAF3, BCOR, BCR, BEND7, BEX3, BEX4, BGN, BHLHE41, BICD1, BICRAL, BIRC6, BLCAP, BLTP2, BLTP3B, BMPR1B, BMPR2, BNIPL, BOC, BOD1L1, BPTF, BRAF, BRD1, BRD10, BRD3, BRD4, BRD7, BRD8, BRIP1, BRPF3, BRWD1, BSDC1, BSG, BTBD3, BTBD9, BTF3, BTN2A1, C15orf40, C1QBP, C1orf198, C20orf96, C22orf23, C2CD3, C2CD5, C6orf89, CAB39L, CACHD1, CACNA1D, CACNB3, CACYBP, CAD, CALCOCO1, CALD1, CAMKK2, CAMSAP2, CANT1, CAP2, CAPNS1, CAPRIN1, CAPZA2, CARF, CARMIL1, CARS2, CASC3, CASK, CASKIN2, CASP6, CAST, CAV1, CAV2, CAVIN1, CBFA2T2, CBLC, CBLL1, CBX1, CBX5, CBY1, CC2D2A, CCAR1, CCAR2, CCDC14, CCDC146, CCDC171, CCDC200, CCDC30, CCDC57, CCDC6, CCDC7, CCDC82, CCDC91, CCDC9B, CCL19, CCL21, CCL28, CCN1, CCN2, CCND1, CCNG2, CCNI, CD24, CD2AP, CD34, CD44, CD99, CDC42BPA, CDC42BPB, CDC42BPG, CDC42EP1, CDC42EP3, CDC42EP4, CDCA7L, CDH1, CDK12, CDK16, CDK2, CDK3, CDK5RAP2, CDKAL1, CDKL5, CDRT4, CEACAM1, CEBPZOS, CELF1, CELSR1, CELSR2, CENPF, CEP164, CEP192, CEP250, CEP57L1, CEP63, CEP68, CEP70, CEP89, CEP95, CERS2, CFAP36, CGN, CGNL1, CHAF1A, CHAMP1, CHD1, CHD2, CHD3, CHD4, CHD6, CHD7, CHD8, CHD9, CHERP, CHML, CHTOP, CIBAR1, CIC, CILK1, CIRSR, CIT, CITED2, CIZ1, CKAP2, CLASP1, CLASP2, CLCC1, CLCN3, CLEC16A, CLIP1, CLN5, CLSTN1, CLUH, CMIP, CMTM7, CMTR1, CNN1, CNOT1, CNOT12, CNOT2, CNOT4, CNOT6, CNOT7, CNOT9, CNTROB, COBL, COG7, COL14A1, COL17A1, COL18A1, COL27A1, COL4A2, COL4A5, COL6A1, COPG2, COPS2, COPZ1, CPLANE1, CPNE1, CPSF6, CPSF7, CRABP1, CRABP2, CRACR2B, CRAMP1, CREB1, CREB3L2, CREB3L4, CREBBP, CRIPT, CRISPLD1, CRISPLD2, CRTC3, CRYAB, CRYZL1, CS, CSAD, CSNK1D, CSNK1G1, CSNK2A1, CSNK2A2, CSRNP2, CSRP1, CSRP2, CSTF3, CTBP2, CTC1, CTCF, CTDSP1, CTDSP2, CTDSPL, CTDSPL2, CTNNA1, CTNNB1, CTNND1, CTNS, CTPS2, CTTNBP2NL, CUEDC1, CUL3, CUL4A, CUL4B, CUX1, CX3CL1, CXCL12, CXCL14, CYB5B, CYB5R2, CYB5R3, CYBRD1, CYTH1, CYTH2, CYYR1, DAB2, DAB2IP, DAG1, DAP, DAP3, DAZAP2, DBN1, DBNDD2, DCAF1, DCAF12, DCAF16, DCAF5, DCAF7, DCAF8, DCAKD, DCLRE1C, DCP1A, DCTN1, DCTN5, DCUN1D2, DDAH1, DDHD2, DDX11, DDX17, DDX21, DDX27, DDX3X, DDX42, DDX5, DDX54, DDX59, DECR1, DEFB131B, DEK, DENND2B, DENND4C, DENND6A, DENR, DIDO1, DIP2A, DIP2B, DIP2C, DIS3L2, DLG1, DLGAP1, DLGAP4, DMD, DMPK, DMWD, DNAH14, DNAJA4, DNAJB12, DNAJC10, DNAJC14, DNASE1, DNMT1, DNMT3A, DOCK1, DOCK5, DOCK6, DOCK9, DPYSL2, DRC4, DRC8, DROSHA, DSC2, DSC3, DSG2, DSP, DST, DTNA, DTNB, DTNBP1, DTX3, DVL3, DYM, DYNC1H1, DYNC1I2, DYNC1LI2, DYNC2I1, DYNC2LI1, DYNLRB1, DYRK1A, E2F3, ECE1, ECHDC1, ECPAS, EDC3, EDN1, EEF1E1, EEF1G, EEIG1, EFCAB13, EFEMP1, EFHD1, EFNA5, EFS, EGFR, EGR1, EHBP1, EHF, EHMT1, EIF1, EIF1B, EIF2AK2, EIF2AK4, EIF2B1, EIF2S3, EIF3A, EIF3C, EIF3J, EIF4B, EIF4EBP2, EIF4ENIF1, EIF4G1, EIF4G2, EIF4G3, EIF5B, ELAC2, ELAPOR1, ELAVL1, ELF2, ELF3, ELF5, ELK4, ELN, ELOA, ELOF1, EMCN, ENAH, ENC1, ENG, EP300, EP400, EPB41, EPB41L1, EPB41L2, EPB41L5, EPC1, EPC2, EPCAM, EPHB3, EPHB4, EPHX1, EPM2AIP1, EPN1, EPN2, EPS15L1, EPS8, ERBB2, ERBB3, ERC1, ERCC1, ERI3, ERLIN1, ERLIN2, ERP27, ERRFI1, ERV3-1, ERVW-1, ESD, ESR1, ESRP1, ESRP2, ETFRF1, ETV3, ETV6, EVC, EVL, EVPL, EWSR1, EXOC2, EXOC3, EXOC6B, EXOC7, EXOSC10, EYA2, FABP4, FAM120A, FAM156B, FAM168A, FAM168B, FAM171A1, FAM174B, FAM186B, FAM193A, FAM204A, FAM222B, FAM234A, FAM241A, FANCC, FANCL, FANK1, FAR1, FARP1, FARS2, FAT1, FAT2, FAXDC2, FBLN5, FBRS, FBXL20, FBXO11, FBXO21, FBXO27, FBXO46, FGD4, FGF1, FGFR1, FGFR2, FHIP1A, FKBP1A, FKBP4, FLNA, FLNB, FLOT2, FMC1-LUC7L2, FMOD, FMR1, FNBP1L, FOLH1, FOLR1, FOSL2, FOXC1, FOXJ2, FOXJ3, FOXK1, FOXK2, FOXM1, FOXN3, FOXO3, FOXP4, FRK, FRMD4A, FRS2, FRY, FTO, FUBP1, FXR1, FYCO1, FZD7, GAB2, GABARAP, GABPB2, GABRP, GAK, GALNT15, GALNT3, GALNT7, GATA3, GATAD2A, GBA2, GBF1, GCN1, GDI1, GEMIN8, GGT7, GIGYF1, GIGYF2, GIT1, GLCE, GLI3, GLYR1, GMNN, GMPS, GNA11, GNAQ, GNAS, GNB1, GNB2, GNL2, GNL3, GNL3L, GOLGA2, GOLGA4, GOLGA8A, GOLGB1, GOLM2, GOLPH3L, GON4L, GOSR2, GPATCH2, GPBP1L1, GPHRA, GPM6B, GPRC5A, GPSM2, GPX3, GPX7, GRAMD1A, GREB1, GRHL1, GRHL2, GRIP1, GRIPAP1, GSE1, GSK3B, GSPT1, GSTA4, GTF2I, GTF2IRD1, GTF2IRD2B, GTF3C1, GTF3C2, GTPBP1, GUCY1A1, H6PD, HACD1, HACD2, HACD3, HAUS6, HBA2, HBS1L, HCFC1, HDAC2, HDAC4, HDAC5, HDAC6, HDAC7, HDDC2, HDGF, HEATR1, HEBP1, HECTD4, HELLS, HELZ, HES1, HGS, HGSNAT, HIBCH, HID1, HIF1AN, HIP1R, HIPK1, HIPK2, HIVEP1, HLCS, HMBOX1, HMG20A, HMG20B, HMGA1, HMGB1, HMGCS1, HMGN3, HNRNPA1, HNRNPA2B1, HNRNPA3, HNRNPAB, HNRNPC, HNRNPD, HNRNPDL, HNRNPH3, HNRNPK, HNRNPM, HNRNPU, HNRNPUL1, HNRNPUL2, HOMER2, HOOK2, HOOK3, HOXC6, HP1BP3, HSD17B4, HSPG2, HTATSF1, HTT, HUWE1, ICA1, ICA1L, ICE1, ID4, IFFO2, IFITM2, IFT122, IFT38, IFT74, IFT80, IFT81, IFT88, IGF1R, IGF2, IGFBP2, IGFBP4, IGFBP5, IGSF3, IGSF9, IK, IKBKB, IL17RD, ILF2, ILF3, ILRUN, IMMP2L, IMPDH2, INSR, INTS12, INTS13, INTS14, INTS4, INTU, IP6K1, IP6K2, IPO5, IPO8, IPO9, IQCE, IQCN, IQGAP1, IQSEC1, IRAK1BP1, IREB2, IRF2BP2, IRF6, IRX1, IRX2, IRX3, IRX5, ISG20L2, ITFG2, ITGA6, ITGA9, ITGB4, ITPKB, ITPR2, ITPR3, ITSN1, IVNS1ABP, IWS1, JAG1, JARID2, JMJD1C, JUP, KALRN, KANK1, KANK2, KANSL1L, KAT6A, KAT7, KATNBL1, KATNIP, KAZN, KCNC4, KCTD1, KCTD13, KCTD3, KDELR1, KDM1A, KDM1B, KDM2A, KDM3B, KDM4A, KDM4B, KDM5B, KDM5C, KDM6B, KHDC4, KHDRBS1, KHSRP, KIAA0319L, KIAA1191, KIAA1217, KIAA1328, KIAA1671, KIAA1755, KIAA1958, KIDINS220, KIF13A, KIF16B, KIF1B, KIF1C, KIFC3, KIRREL1, KIT, KLC1, KLC4, KLF11, KLF5, KLF6, KLF7, KLHL24, KLHL42, KLK2, KLK5, KMT2A, KMT2B, KMT2C, KMT2D, KMT2E, KMT5A, KMT5B, KNOP1, KPNA4, KPNB1, KRABD4, KRT14, KRT15, KRT17, KRT18, KRT5, KRT6B, KRT8, KRTCAP3, KXD1, L3MBTL3, L3MBTL4, LAD1, LAMA3, LAMA5, LAMB3, LAMC1, LAMC2, LANCL1, LARP1, LARP4, LARP4B, LARP7, LARS1, LASP1, LATS1, LCAT, LCLAT1, LCOR, LDB1, LDLR, LDLRAD3, LDLRAD4, LECT2, LEMD2, LGR4, LHFPL5, LIG3, LIMA1, LLGL2, LMTK2, LOC102724594, LPIN1, LPIN3, LPP, LRCH3, LRP5, LRPPRC, LRRC41, LRRC51, LRRC8D, LRRFIP2, LRRN1, LSM12, LSM14B, LSM8, LSR, LTBP3, LTBP4, LTBR, LUC7L, LUC7L3, LUZP1, LYRM4, LYSMD1, LYST, MACF1, MACROH2A2, MAGED1, MAGI3, MAK, MAML2, MANBAL, MAP1B, MAP2, MAP2K3, MAP2K5, MAP3K13, MAP3K20, MAP3K6, MAP4, MAP4K4, MAP7, MAPK1, MAPK13, MAPK1IP1L, MAPK8, MAPKAPK5, MARCHF6, MARCHF7, MARCKSL1, MARK2, MARK4, MARVELD3, MAST2, MAST4, MAT2A, MAVS, MAX, MBD5, MBD6, MBNL2, MBOAT1, MBTD1, MCF2L, MCM3, MCM3AP, MCM7, MCUR1, MDFI, MDK, MDM4, MEAF6, MECOM, MED12, MED13, MED13L, MED14, MED24, MED4, MEF2D, MEPCE, MET, METAP1, METAP2, METTL22, MEX3A, MFAP4, MFGE8, MGA, MGP, MGRN1, MGST1, MICAL3, MICU1, MID1, MIDEAS, MIDN, MIMS2, MINDY1, MINK1, MKI67, MKRN1, MLF2, MLLT1, MLLT10, MME, MMP7, MORC2, MORC4, MORF4L1, MORF4L2, MOSPD2, MPDZ, MPHOSPH10, MPHOSPH8, MPRIP, MPZL1, MRPS35, MRTFA, MRTFB, MSANTD3, MSH6, MSI2, MSL1, MSL2, MTA3, MTAP, MTCL2, MTERF2, MTIF2, MTIF3, MTMR1, MTMR12, MTMR4, MTNAP1, MTRFR, MTSS1, MTSS2, MTURN, MTUS1, MXI1, MXRA5, MYADM, MYB, MYBBP1A, MYC, MYEF2, MYH10, MYH14, MYH9, MYL9, MYLK, MYO10, MYO18A, MYO1B, MYO5C, MYO6, MYO9A, MYOF, MYORG, N4BP2L2, NAA35, NAA60, NAALADL2, NAB1, NACA, NAP1L1, NASP, NAT10, NAV1, NAV2, NBEAL2, NBPF11, NBPF12, NBPF14, NBPF15, NBPF19, NBPF20, NBPF26, NBPF9, NCAPD2, NCBP1, NCKAP5, NCOA1, NCOA5, NCOA6, NCOA7, NCOR1, NCOR2, NCSTN, NDEL1, NDRG2, NDST1, NEBL, NECTIN4, NEDD4L, NEDD9, NEK10, NEO1, NET1, NF1, NFE2L1, NFE2L2, NFIA, NFIB, NFIC, NFIX, NFKBIZ, NFX1, NFYA, NFYC, NHERF1, NHSL1, NHSL3, NID1, NIN, NINL, NIPAL3, NIPBL, NISCH, NKTR, NME4, NMNAT3, NMT1, NNAT, NNT, NOL10, NOL4L, NOL6, NOLC1, NONO, NOP14, NOP2, NOTCH2, NOTCH2NLA, NOTCH2NLC, NOTCH3, NPAS2, NPC1, NPEPPS, NPIPA7, NPIPB12, NPIPB15, NPIPB3, NPIPB4, NPIPB5, NPIPB7, NPLOC4, NPM1, NPRL3, NPY1R, NR2C2, NR2F2, NR4A1, NRBP2, NREP, NRIP2, NRN1, NRP1, NSD1, NSD2, NSD3, NSRP1, NSUN6, NT5C2, NT5DC2, NTN4, NTRK2, NUB1, NUCKS1, NUCLEOLIN, NUDT21, NUDT3, NUFIP2, NUMA1, NUMBL, NUP153, NUP214, NUP62, NUP93, NUP98, NUTM2D, NVL, NXF1, OBSCN, OBSL1, OCIAD1, ODF2, ODF2L, OFD1, OGA, OGFRL1, OLA1, OLFM2, OPHN1, OR2M3, ORC2, ORC3, OSBP, OSBPL1A, OSBPL2, OSBPL5, OSMR, OTUD5, OTUD7B, OVCH2, OXCT1, OXSR1, PA2G4, PABIR2, PABPC1, PABPC1L, PABPN1, PACRG, PACRGL, PACS1, PADI2, PAF1, PAIP1, PAK2, PAK4, PALLD, PALM2AKAP2, PALMD, PANK3, PAPOLA, PARD3, PARD6B, PARP1, PARP4, PARP6, PARVA, PATJ, PATL1, PAWR, PBRM1, PBX1, PCBP1, PCBP2, PCCA, PCDH18, PCDHGC3, PCGF3, PCIF1, PCM1, PCNX2, PCNX3, PCSK5, PCSK6, PCYOX1, PDCD10, PDE5A, PDGFRB, PDHA1, PDLIM1, PDLIM7, PDPR, PDS5A, PDS5B, PDXK, PDZD2, PDZK1, PDZRN3, PEA15, PEAK1, PEBP1, PEG10, PER2, PERP, PFAS, PFKFB3, PHACTR1, PHACTR2, PHACTR4, PHC1, PHC3, PHF10, PHF12, PHF2, PHF20, PHF3, PHIP, PHKA2, PHLDB1, PHYKPL, PI15, PI4KB, PIAS3, PIBF1, PICALM, PIK3C2G, PIK3CA, PIK3CB, PIK3R1, PIK3R2, PIK3R3, PILRB, PIP4K2C, PIP5K1A, PITPNA, PITPNB, PITPNC1, PITPNM2, PITRM1, PKN2, PKP1, PKP4, PLAA, PLAGL1, PLCB1, PLCB4, PLCG1, PLD2, PLEKHA5, PLEKHA6, PLEKHA7, PLEKHG1, PLEKHG2, PLEKHG3, PLEKHG4B, PLEKHS1, PLP2, PLSCR4, PLXNB1, PLXNB2, PLXND1, PML, PMS1, PNISR, PNN, PNPLA4, PNRC1, PNRC2, PODXL, POGK, POGZ, POLA1, POLA2, POLD3, POLDIP2, POLE, POLL, POLR1D, POLR2J2, POLR3C, POM121, POM121C, POMK, PON2, PPARD, PPDPF, PPFIBP1, PPHLN1, PPIG, PPIH, PPIL2, PPIL4, PPIP5K1, PPIP5K2, PPL, PPP1R12A, PPP1R12B, PPP1R13L, PPP1R15A, PPP1R9A, PPP2R1A, PPP2R2A, PPP2R3A, PPP2R5D, PPP3CA, PPP3CB, PPP3R1, PPP4R2, PPP6R3, PPRC1, PRAG1, PRCC, PRDM2, PRELP, PREPL, PRICKLE1, PRKAR1A, PRKAR2A, PRKCSH, PRKD2, PRKRIP1, PRKX, PRLR, PROSER1, PROSER3, PRPF18, PRPF19, PRPF3, PRPF40B, PRPSAP1, PRR12, PRR13, PRR14, PRRC2B, PRRC2C, PRSS48, PRSS8, PRUNE1, PRXL2A, PSIP1, PSMA5, PSME3, PSME3IP1, PSMF1, PSMG4, PSPC1, PTBP1, PTBP2, PTBP3, PTGR1, PTK7, PTMA, PTMS, PTN, PTOV1, PTP4A2, PTPN11, PTPN12, PTPN14, PTPN18, PTPN20, PTPRA, PTPRF, PTPRS, PUM1, PUM2, PUM3, PUS7, PXDN, PXN, PXYLP1, QKI, QRICH1, QSER1, R3HDM1, R3HDM2, RAB11B, RAB11FIP1, RAB14, RAB1B, RAB25, RAB3D, RAB3IP, RAB5B, RAB6A, RAB7A, RABEP1, RABGAP1, RABGAP1L, RABL2B, RACK1, RAD23A, RAD52, RAE1, RAI1, RALBP1, RALGAPA2, RALGAPB, RALGDS, RALGPS1, RANBP3, RANBP9, RAPGEF2, RAPH1, RARA, RARG, RASA1, RASAL2, RASSF8, RAVER2, RBBP6, RBBP7, RBBP8, RBL1, RBM10, RBM12, RBM14, RBM15, RBM15B, RBM17, RBM19, RBM22, RBM25, RBM26, RBM33, RBM4, RBM4B, RBM5, RBM6, RBMS3, RBMX, RBP1, RBPMS, RC3H1, RCAN1, RCAN3, RCL1, RCN2, RCOR3, RECQL5, REL, RELA, REPS1, RERE, RERG, REST, RFC5, RFX3, RGMA, RGPD8, RGS5, RHBDF1, RHOA, RIF1, RIMKLB, RIOK1, RNASEK, RND3, RNF10, RNF111, RNF144A, RNF167, RNF180, RNF2, RNF20, RNF217, RNF24, RNF34, RNF38, RNF44, RNPC3, RNPS1, RO60, ROCK2, RPAP2, RPAP3, RPE, RPGRIP1L, RPL10A, RPL11, RPL12, RPL13, RPL15, RPL18, RPL19, RPL23, RPL28, RPL32, RPL34, RPL35, RPL37, RPL4, RPL5, RPL6, RPL9, RPRD1A, RPRD2, RPS11, RPS2, RPS24, RPS26, RPS3, RPS4X, RPS6, RPS6KA2, RPS6KB1, RRAS2, RREB1, RSBN1L, RSF1, RSRC2, RSU1, RTF1, RTKN, RTL8A, RTN3, RUBCN, RUFY3, RUNX1, RWDD1, RYK, S100A1, S100A11, SACK1B, SAFB, SAFB2, SAMD4B, SAP130, SASH1, SATB1, SAV1, SCAF11, SCAF4, SCAF8, SCAMP2, SCAP, SCAPER, SCARB1, SCD5, SCGB3A2, SCMH1, SCUBE3, SCYL3, SEC16A, SEC23IP, SEC24B, SEC24C, SEC31A, SEC63, SECISBP2, SECISBP2L, SELENON, SEMA3F, SEMA6A, SENP1, SENP6, SENP8, SEPHS1, SEPTIN10, SEPTIN11, SEPTIN4, SEPTIN5, SERINC2, SERPINB5, SERPINB6, SERPINE2, SERPING1, SESN3, SET, SETBP1, SETD1B, SETD2, SETD5, SETDB1, SETMAR, SF1, SF3A1, SF3A2, SF3B2, SF3B4, SFPQ, SFRP1, SFSWAP, SGSM2, SGTA, SH2B1, SH3BGRL3, SH3BP2, SH3D19, SH3PXD2B, SH3YL1, SHANK2, SHC1, SHC4, SHF, SHPRH, SHROOM3, SHTN1, SIMC1, SIN3A, SIN3B, SIPA1L3, SIRAL2, SKI, SKIL, SLAIN2, SLC12A2, SLC20A2, SLC22A23, SLC24A3, SLC25A27, SLC25A28, SLC25A29, SLC25A37, SLC25A6, SLC34A2, SLC35E2B, SLC41A3, SLC44A2, SLC6A9, SLTM, SMAD3, SMAGP, SMARCA1, SMARCA2, SMARCA4, SMARCAD1, SMARCC1, SMARCC2, SMARCD1, SMARCE1, SMC1A, SMC3, SMC5, SMG1, SMG5, SMG6, SMG7, SMG9, SMNDC1, SMPD4, SMS, SMTN, SNAP29, SNRNP200, SNRNP35, SNRNP70, SNRPA, SNRPE, SNX1, SNX33, SNX9, SON, SORBS1, SORBS2, SORBS3, SOS1, SOX10, SOX13, SOX4, SOX9, SP1, SP2, SPAG16, SPARCL1, SPATS2, SPDYE1, SPDYE17, SPDYE2, SPDYE6, SPECC1L, SPEN, SPG11, SPIDR, SPIN1, SPINDOC, SPINT1, SPON2, SPPL3, SPRED2, SPRY1, SPTAN1, SPTBN1, SPTBN2, SPTLC3, SRCAP, SRGAP2, SRI, SRP14, SRP68, SRPK1, SRPK2, SRRM1, SRRM2, SRRT, SRSF4, SSB, SSBP2, SSBP3, SSH2, SSRP1, ST13, ST3GAL3, ST6GALNAC2, STAC2, STAG2, STAT3, STAT6, STAU1, STC2, STK24, STK26, STK35, STK36, STK38, STK38L, STMN1, STRN4, STUM, STX16, STX17, STX3, SUDS3, SUGP2, SULF2, SUMO2, SUPT20H, SUPT5H, SUPT6H, SUSD4, SUV39H2, SVIL, SYMPK, SYNCRIP, SYNE2, SYNM, SYNPO2, SYT7, TAB2, TAB3, TACC2, TACSTD2, TADA3, TAF1, TAF10, TAF1D, TAF6, TAGLN, TANC1, TANC2, TARDBP, TARS1, TASOR2, TASP1, TATDN2, TBC1D16, TBC1D5, TBC1D8B, TBCA, TBL1X, TBX3, TCAF1, TCEAL4, TCERG1, TCF12, TCF25, TCF3, TCF7L1, TCF7L2, TCOF1, TEAD1, TEAD2, TEAD3, TENT4A, TERF2, TES, TET2, TET3, TEX2, TEX261, TEX35, TEX9, TFAP2A, TFAP2C, TFCP2, TFCP2L1, TFDP2, TGFBR3, TGIF1, TGIF2, TGOLN2, THAP6, THOC1, THOC2, THOC7, THRAP3, THRB, THSD4, TIA1, TIAL1, TIGD1, TIMM23, TIMP2, TJAP1, TJP2, TLE2, TLE3, TLK1, TLK2, TM4SF1, TMBIM6, TMCC1, TMEM123, TMEM131, TMEM164, TMEM209, TMEM212, TMEM214, TMEM254, TMEM43, TMEM63A, TMEM87A, TMEM94, TMEM97, TMEM98, TMSB15B, TNC, TNFAIP1, TNK2, TNKS, TNPO2, TNRC18, TNRC6B, TNRC6C, TNS1, TNS2, TNS4, TOB1, TOB2, TOM1L1, TOM1L2, TOMM20, TOMM34, TOP1, TOP1MT, TOP2B, TOP3B, TP53, TP53BP1, TP53BP2, TP53I11, TP63, TPCN1, TPGS2, TPM2, TPM4, TPP1, TPP2, TPR, TPT1, TPTEP2-CSNK1E, TRA2B, TRAF3IP2, TRAF4, TRAK1, TRAP1, TRAPPC2, TRIM2, TRIM24, TRIM28, TRIM29, TRIM33, TRIM37, TRIM38, TRIM4, TRIP12, TRIR, TRMT10B, TRMT11, TRPS1, TRRAP, TSC2, TSHZ2, TSPAN12, TSPAN14, TSPAN7, TSPOAP1, TSPYL4, TSPYL5, TTC17, TTC19, TTC23, TTC28, TTC3, TTC39A, TTC39C, TTLL3, TTLL4, TTLL5, TUB, TUBA1A, TULP3, TULP4, TUSC3, TUT4, TXLNG, TYK2, U2AF2, UACA, UBA1, UBALD2, UBAP1, UBAP2, UBAP2L, UBE2D3, UBE2E2, UBE2G1, UBE2I, UBE2K, UBE2Q1, UBE2Q2, UBE2R2, UBE2V1, UBE2Z, UBE3A, UBE4B, UBN1, UBN2, UBP1, UBQLN2, UBQLN4, UBR4, UBTF, UBXN7, UCHL5, UCK2, UGT8, UHRF2, UNK, UPF2, UPF3B, UPK3BL2, UQCC1, URI1, USF2, USP10, USP13, USP22, USP25, USP3, USP31, USP32, USP4, USP40, USP49, USP5, USP54, USP8, UTP14A, UTP25, UTRN, VAMP2, VANGL2, VAPA, VASH2, VAV3, VCL, VEGFA, VEZF1, VGLL4, VIM, VPS26A, VPS37A, VPS39, VPS72, VTCN1, WAC, WASF2, WASL, WBP11, WBP2, WDFY3, WDPCP, WDR1, WDR26, WDR27, WDR33, WDR37, WDR43, WDR59, WDR6, WDR70, WEE1, WFDC11, WFDC2, WIPF2, WIZ, WNK1, WNK2, WRN, WWC3, WWP2, WWTR1, XPO1, XPO6, XPO7, XPOT, XRCC5, XYLB, YBX3, YEATS2, YES1, YIPF3, YJU2B, YLPM1, YME1L1, YPEL3, YWHAB, YWHAQ, YY1AP1, ZBED4, ZBED6, ZBTB20, ZBTB35, ZBTB40, ZBTB44, ZC3H11A, ZC3H13, ZC3H14, ZC3H18, ZC3H4, ZCRB1, ZDHHC3, ZDHHC5, ZDHHC9, ZEB2, ZER1, ZFAND3, ZFHX3, ZFP36, ZFP36L1, ZFP41, ZFP62, ZFP64, ZFP90, ZFP91, ZFR, ZFYVE9, ZHX2, ZHX3, ZKSCAN1, ZKSCAN3, ZKSCAN8, ZMIZ1, ZMIZ2, ZMYM2, ZMYM3, ZMYM4, ZMYND11, ZMYND8, ZNF10, ZNF106, ZNF107, ZNF121, ZNF124, ZNF133, ZNF135, ZNF136, ZNF140, ZNF142, ZNF146, ZNF148, ZNF160, ZNF184, ZNF19, ZNF195, ZNF207, ZNF217, ZNF236, ZNF248, ZNF253, ZNF260, ZNF263, ZNF268, ZNF283, ZNF286A, ZNF292, ZNF3, ZNF317, ZNF318, ZNF320, ZNF322, ZNF326, ZNF335, ZNF33A, ZNF33B, ZNF345, ZNF347, ZNF354A, ZNF358, ZNF362, ZNF37A, ZNF384, ZNF395, ZNF397, ZNF415, ZNF417, ZNF418, ZNF426, ZNF433, ZNF451, ZNF460, ZNF462, ZNF471, ZNF493, ZNF506, ZNF512, ZNF514, ZNF521, ZNF528, ZNF532, ZNF544, ZNF548, ZNF551, ZNF552, ZNF577, ZNF580, ZNF586, ZNF587, ZNF587B, ZNF592, ZNF594, ZNF606, ZNF609, ZNF618, ZNF621, ZNF629, ZNF638, ZNF641, ZNF644, ZNF649, ZNF652, ZNF664, ZNF667, ZNF678, ZNF69, ZNF691, ZNF7, ZNF701, ZNF703, ZNF708, ZNF711, ZNF717, ZNF721, ZNF736, ZNF737, ZNF750, ZNF75A, ZNF766, ZNF770, ZNF774, ZNF782, ZNF790, ZNF791, ZNF808, ZNF814, ZNF827, ZNF83, ZNF836, ZNF84, ZNF862, ZNF875, ZNF91, ZNF93, ZNG1C, ZRANB2, ZSCAN16, ZSCAN18, ZSCAN26, ZSCAN29, ZSCAN30, ZSCAN9, ZXDC
